Paper: PMC12620913
Gene lists read by software from the paper's tables and supplementary files (Rummagene). Names were converted to human gene symbols, whatever the organism studied; row order is not kept.

Column: Table_1.docx-0-Mucin_1
Genes (16): MUC5B, MUC8, MUC13, MUC12, MUC21, MUC5AC, MUC6, MUC17, MUC20, MUC1, MUC19, MUC4, MUC7, MUC16, MUC2, MUC15
